Paper: PMC7321228
Gene lists read by software from the paper's tables and supplementary files (Rummagene). Names were converted to human gene symbols, whatever the organism studied; row order is not kept.

Column: molecules-25-02496.nxml--Methylated_Residue
Caption: regulation of numerous non-histone proteins and cellular decisions implicated in DDR or repair processes (**Table 1**)  List of methylated non-histone substrates of epigenetic factors involved in DDRK370me1G9/GLPSET8LSD1SET7SET9 LSD1SMYD2JMJD1CSET7 SMYD2PRMT1PRMT1 PRMT6PRMT5
Genes (7): JMJD1C KDM1A KMT5A PRMT1 PRMT5 SETD7 SMYD2
